Paper: PMC10870932
Source: Rummagene, which extracts columns of genes from supplementary tables. Genes are given as human symbols even where the study used another organism, and not in the table's order.

Column: jir-17-947.nxml-Table_1-HDACs
Genes (9): SIRT6, SIRT7, HDAC2, HDAC9, HDAC3, HDAC6, HDAC1, HDAC4, SIRT1
